Source: Rummagene, which extracts columns of genes from supplementary tables. Genes are given as human symbols even where the study used another organism, and not in the table's order.

Genes (225): AR ARNT ASH2L ATF3 ATF4 BACH1 BCL3 BCL6 BMI1 BRD4 CACYBP CCND1 CDKN1B CDX2 CEBPA CEBPB CHD1 CIITA CLOCK CNOT3 CREB1 CREM CRX CTBP2 CTCF CTNNB1 DACH1 DCP1A DMRT1 DNAJC2 E2F1 E2F4 EED EGR1 ELF1 ELF5 ELK1 ELK3 EMX2 EOMES EP300 ERG ESR1 ESR2 ESRRA ETS1 ETV2 EZH2 FLI1 FOS FOSL1 FOSL2 FOXA1 FOXA2 FOXC1 FOXF1 FOXM1 FOXO1 FOXO3 FOXP1 FOXP2 FOXP3 GATA1 GATA2 GATA3 GATA4 GATA6 GFI1B GLIS2 GRHL2 HIF1A HNF4A HOXA2 HOXB4 HOXB7 HSF1 HTT IKZF1 IL6 IRF1 IRF8 JARID2 JUN JUND KAT2A KDM5B KLF1 KLF2 KLF4 KLF5 KLF9 LMO2 LTF LYL1 MAFK MAX MAZ MECOM MEF2A MEIS1 MITF MNX1 MTF2 MYB MYBL2 MYC MYCN MYOD1 MYOG MZF1 NACC1 NANOG NCOR1 NELFE NEUROD2 NFE2 NFE2L2 NFIB NFIC NFKB1 NFYA NKX2-5 NR0B1 NR1H3 NR1I2 NR3C1 NR5A2 NRF1 NUCKS1 OLIG2 PBX1 PDX1 PGR PHC1 PHF8 PIAS1 PLAU POLR2A POU3F1 POU3F2 POU5F1 PPARD PPARG PRDM1 PRDM14 RAD21 RARA RARB RARG RCOR1 RCOR3 RELA REST RFX5 RNF2 RUNX1 RUNX2 RXRA SALL4 SCX SETDB1 SIN3A SIN3B SMAD1 SMAD2 SMAD3 SMAD4 SMARCA4 SMARCC1 SMC3 SOX17 SOX2 SOX9 SP3 SPI1 SREBF1 SREBF2 SRF SRY STAT1 STAT2 STAT3 STAT4 STAT6 SUZ12 TAF7L TAL1 TBP TBX3 TBX5 TCF12 TCF21 TCF3 TCF4 TCF7 TCF7L2 TCOF1 TEAD2 TEAD4 TET1 TFAP2A TFAP2C TFEB THRA TOP2B TP53 TRIM28 TTF2 UPF1 USF2 VDR WT1 XRN2 YAP1 YY1 ZBTB7A ZC3H11A ZEB1 ZFP42 ZFPM2 ZFX ZIC3 ZMIZ1 ZNF148 ZNF263
Column: glx016_suppl_supplementary_materials.docx-5-Symbol
Caption: Click here for additional data file

Genes (69): APP AR ARRB2 CASP3 CDK2 CHUK CREBBP CSNK2A1 CSNK2A2 EGFR EP300 EPB41 ERBB2 ESR1 FOS GABARAP GABARAPL1 GABARAPL2 GRB2 H2AX HDAC1 HDAC2 HDAC3 HDAC4 HSP90AA1 HSPA1A HSPA5 HSPA8 IKBKB IKBKE IKBKG IL7R INSR JAK1 JAK2 JUN MAP1LC3A MAP1LC3B MAP3K1 MAP3K3 MAP3K7 MAPK13 MAPK14 MTOR NFKB1 NFKB2 NR3C1 PDGFRB PRKCA PRKCD PRKCE RELA RPS6KA3 SFN SLC2A4 SMAD3 SMARCA4 STAT1 STAT3 SUMO1 SUMO2 TP53 UBC UBE2I UBQLN4 YWHAB YWHAH YWHAQ YWHAZ
Column: glx016_suppl_supplementary_materials.docx-6-Hub_proteins
Caption: Click here for additional data file

Paper: PMC5861961
